Paper: PMC13786563 (part 4 of 4)
Source: Rummagene, which extracts columns of genes from supplementary tables. Genes are given as human symbols even where the study used another organism, and not in the table's order.

Column: 12864_2026_13308_MOESM1_ESM.xlsx-Table_S29-Table_S29_Integration_of_promoter_and_gene_body_DMRs_with_DEGs_in_L_ST_vs_T_ST
Genes (119): ABTB3, KIRREL1, DACT3, CASZ1, SH3PXD2B, SAMD12, PLEKHG2, CIPC, P2RY2, LRRK1, BMAL1, EPHX2, SYNPO2, EMILIN3, CYGB, TPCN1, RBM15, HMOX2, TMEM131L, DBX1, ABCA6, SMTN, PEG3, WDR1, RIN3, RASA3, FBLN5, GOLGA7B, OSBPL5, PIK3C2B, COL27A1, RAPGEF5, SLC39A11, SPINT2, SLC16A3, PTPN1, SEMA6C, CA4, CD93, IRF2BPL, DOK4, MSI2, PDXK, ST3GAL5, MAP1B, EFR3B, PELI2, SYNJ2, SSC5D, SBK1, LRRN4CL, SLCO5A1, PITX3, GPRC5C, FAM124B, VASN, SLC9A2, HLCS, MLST8, RNF122, PTP4A3, ARRB1, RHBDF2, ARVCF, MEGF6, TACC1, LIMK2, ZDHHC2, SNED1, LTF, KRTCAP3, BANP, FBXO15, CD248, COL14A1, TRERF1, RFX2, UAP1L1, SSBP4, C1QL2, BCOR, RFX1, SORBS1, ARHGAP22, LRBA, KANK1, RFTN1, ARHGEF2, IGDCC4, VSTM4, SLC8A3, SMAD3, FZD5, IP6K3, MB21D2, TAGAP, KCNC4, DAB2IP, BACH1, ITPRIPL1, IFI6, NFATC2, SLC43A2, CACNG1, CRHR1, ENOX1, ART1, BAIAP2, LHX6, SLC38A3, GRIP2, SYNE3, MAML2, LRRC14B, FAM222A, APCDD1, NEURL1B, KYAT1, ITPR3
